Paper: PMC9217133
Gene lists read by software from the paper's tables and supplementary files (Rummagene). Names were converted to human gene symbols, whatever the organism studied; row order is not kept.

Column: elife-75551-supp1.xlsx-STable_4-Unnamed_1
Caption: We applied EncoreDNM to DNM data of nine disorders (**Supplementary file 1**)  Supplementary Tables 1-20
Genes (294): CUL3, LARP4B, ATP1B1, SHANK3, PCSK2, ZBTB20, ZC3H18, TAOK1, OBSCN, PFKP, ZNF292, STARD9, DVL3, CUX2, SIN3A, KMT5B, CCDC87, NCOA6, SATB1, SRCAP, JADE2, NFE2L3, ITGA2, GARNL3, ZNF462, PRPF40A, SHQ1, INTS1, GGNBP2, CACNA2D3, SYNE1, PRPF38B, HSP90AB1, UBAP2L, WDFY3, CAPRIN1, KNTC1, MBD5, ZNF618, GAREM1, CCPG1, UNC80, ENOSF1, SKI, KMT2C, STARD10, ALG9, TANC2, BICRA, PCSK5, SUSD4, THSD7A, DOCK8, ARVCF, SPEN, ASPH, PLEKHO1, KIAA0232, DHX57, DSCAML1, SACS, DLL1, USF3, PKHD1L1, FMN2, QRICH1, PTEN, KAT6A, ZMYND8, SERPINE3, PPM1D, MYT1L, MDC1, RFX7, PCM1, KDR, PSMD12, LDB1, SPTBN1, SETD2, GIGYF1, MBTPS1, ANKFN1, BLTP2, KDM6B, HECTD4, SLC4A10, MSH4, CUL1, HNRNPU, PHF21A, MACF1, ASH1L, CNOT3, FOXP1, SYNE2, PDE11A, RANBP17, RPAP1, NFIB, IREB2, GRAMD2B, HNRNPD, RNF213, PLXNB1, ANKRD17, CNOT12, SETD5, TRIO, ANK2, BRWD1, XPO4, SRPRA, BAZ1B, THRB, SPTBN4, MAP1B, XKR6, PSD3, BCL11A, ATM, RIMS2, ANKRD11, CASP8AP2, HECTD1, CLTC, ATP10D, ASXL3, SRSF11, SUCLG2, ZFYVE26, HIVEP2, MORC3, IRF2BPL, DST, SCN2A, BRD4, USP29, FUBP3, STRIP1, EHMT1, DOCK5, ADGRB1, EPB41L4A, RELN, TLK2, ZNF107, CHD1, EBF3, CELF4, GSK3B, BTAF1, LEO1, HAP1, LOXHD1, DYNC1H1, CCDC171, CTTNBP2, MYH10, KMT2A, SHANK2, GPBP1, DNMT3A, POGZ, PER1, BRCA1, CHAF1A, SRPK2, NF1, TBL1XR1, CTNNB1, UBR3, ANP32A, TCF3, REPIN1, RAI1, DNAH17, ILF2, LRP2, MED13L, FOXP2, SPRED2, ZMYND11, AHDC1, SUFU, CTCF, FREM3, MTUS1, CIC, KDM5B, VAV3, GLYR1, SRRM2, GADD45G, FAM91A1, THADA, GRIN2B, NSD2, PRR12, LRRC4, HSP90AA1, FARP1, APH1A, NIN, HIVEP3, GRID2IP, WDR17, ZFP14, URB1, USP34, TRIP11, TCF4, NR3C2, RERE, CECR2, JUP, PHF2, MED13, ATP1A1, ITPR1, RIMBP2, RAB40B, CEP128, ZKSCAN5, JARID2, TBR1, EIF3A, VCP, PHF7, MYO19, MYRF, NAA15, SYNGAP1, PHF12, SETBP1, KMT2E, KMT2B, ARID5B, FBXO11, MUC16, BSDC1, NRXN1, STAG1, DOT1L, ADNP, DYRK1A, BRSK1, MSL2, RYBP, CHD2, NXPE4, SON, ZNF560, EP400, PHIP, SCAF1, GRIA2, TCF7L2, BAZ2B, ATP2B2, ZFHX3, PIEZO2, CSDE1, NBEA, NOTCH1, RASAL1, CNGB3, LRP6, RYR3, PRDM16, KCND2, RFX3, TCF20, UBR5, FURIN, MDN1, TNRC6B, NFIA, EP300, FBN1, ZBED11, TRIP12, OLFM3, WAC, IGSF10, CEP164, POLRMT, LRRTM2, AKAP9, NFRKB, ARID1B, CSTF2T, GSDMC, CHD8

Column: elife-75551-supp1.xlsx-STable_4-Unnamed_2
Caption: We applied EncoreDNM to DNM data of nine disorders (**Supplementary file 1**)  Supplementary Tables 1-20
Genes (135): CPEB3, SETD5, NBEA, INSR, TBR1, LRTM3, CDH11, MAGEL2, ADNP, RPS16, RPL5, TRA2B, CDK13, LRP1, DYRK1A, SMURF2, PHIP, DOLPP1, ANK2, NFIX, PUF60, GATAD2B, VPS4A, NDUFS1, SPRED2, PPM1D, TCF20, CHD2, SCN2A, CTNNB1, USP7, SCN8A, SALL3, SLC12A6, OVCH2, PPRC1, LDHC, VPS37B, CHD8, WAC, SETBP1, INHA, FIGN, SATB2, AMPD2, AKAP9, SOX5, LRRC40, CEP85L, TNRC6B, LHFPL4, CHD7, ZNF385D, SRRM2, SRPRA, SLC35E3, SRCAP, PHF21A, ARID5B, EHMT1, RAI1, SETD2, BICRA, DNAH11, MEGF10, BCL11A, FOXP2, ACTL6A, KMT2C, MED13L, ARVCF, CHD3, SLCO1A2, PPP2CA, POU3F3, CLTC, PHF12, ODC1, CDH19, LRFN4, KMT2A, ICAM1, ARID1B, TCF4, ADCY7, ARHGAP15, POLR3A, SON, KMT5B, SLC26A4, FBXO11, COQ8B, PRR12, RPL26, EP300, TLK2, ZNF609, AHDC1, PGAM5, CACNA1A, PRAG1, SLC39A4, N4BP2, SAMD4A, EDRF1, CASZ1, SCN4B, MTHFD1L, SERPIND1, DLG4, ASXL2, KAT6B, SYNCRIP, BAZ2B, ZNF148, FOXP1, GSE1, GTF3C1, SHANK3, ANKRD11, MAN2A2, CNST, TRIP12, NEO1, LRRC3C, PCSK5, HS3ST4, ASXL3, TNKS, SIK1, DPAGT1, IPO9, KAT6A, SAMD11, POGZ

Column: elife-75551-supp1.xlsx-STable_4-Unnamed_3
Caption: We applied EncoreDNM to DNM data of nine disorders (**Supplementary file 1**)  Supplementary Tables 1-20
Genes (129): PTEN, TCF12, FLT4, SPTBN1, CHAMP1, CTNNB1, KIF11, SAMD11, CSMD3, ASXL1, COPB2, DOCK3, PRRC2B, TSC1, ANK3, ADGRB1, MROH7, WDHD1, ASPDH, MAP1S, FAT2, CTR9, ZEB2, ANKRD33, CDK13, ZMIZ1, CD1C, SPTBN5, MAP2, HK1, KMT2C, CUL3, LHX2, RPL5, SIPA1L1, POGZ, HNRNPK, KANSL1, SMAD6, HDAC7, ANK2, SMURF2, RNF207, EIF4A2, SPRY1, RABGAP1L, KDM5B, BLTP2, MEIS2, NOVA1, HIRA, FRY, TYRP1, ROCK1, PLXNC1, SVEP1, NOL9, CHD7, FIGN, WAPL, CARD14, ALDH1A2, SPRED2, SH3BP4, PLXNA2, NSD1, TNFRSF25, ARID1B, POLQ, JAG1, PSMD12, KDM6B, ZNF292, EFR3A, NAA15, TBC1D19, ASH1L, USP8, FRYL, THADA, PIGS, PHLDB2, SART1, ZNF623, PCBP2, GREB1L, CHAT, EP400, NOTCH1, PKD1, AMBRA1, KAT6B, GATA4, WAC, KAT6A, TP53, CEP95, TSEN2, TANC2, UVSSA, TLK2, RYR3, ALK, PFAS, FTSJ3, WIPI2, FEZ2, SMAD2, CACNA1A, KMT2D, TAB2, KMT2A, GDPD4, EP300, DNAJC13, MYH6, ETS1, ARHGAP35, SRRM2, NIN, UBR4, UBR3, ZNF521, GANAB, SETD5, DAZAP1, ZNF407, OMA1, PHRF1

Column: elife-75551-supp1.xlsx-STable_4-Unnamed_4
Caption: We applied EncoreDNM to DNM data of nine disorders (**Supplementary file 1**)  Supplementary Tables 1-20
Genes (95): PHF7, ABCD2, PIKFYVE, SZT2, SPRED2, NBEA, HIVEP3, PTPRS, HSP90AA1, CACNA1S, KMT2D, CHD4, NRXN3, ICAM1, ANKRD17, POGZ, TAOK3, TRIO, ZMYND11, KRI1, DGCR8, TRH, RYR1, SETD1A, MED13L, EBF3, DLG2, CNTN3, CCDC39, CUL1, PAF1, SMG5, MAGEL2, IQSEC1, MKI67, SCN2A, NIPBL, DNAH9, TENM4, ZFYVE27, SCAF1, PCDH1, DEAF1, EIF3B, TEK, TMEM201, SUFU, NEB, SSBP3, TMEM183A, KLHL17, LRP1, UNC45B, ITSN1, MAP4K4, KPNA1, CHST10, ZNF207, MPP7, DAGLB, RB1CC1, SHANK1, ATP1A1, LAMB2, BPTF, ZNF407, RARG, FREM2, SOBP, CHD8, AUTS2, KMT2C, MYH9, HOXD11, GLIPR1L2, RGS22, ZMYM2, PTPRB, BLTP1, FAM193A, KDM6B, BCL9, C2orf76, CUZD1, DNAAF4, FN1, LAMA2, MYH7B, SLC16A3, VPS13C, PKHD1, CACNA2D2, RYR3, PUF60, MYCBP2

Column: elife-75551-supp1.xlsx-STable_4-Unnamed_5
Caption: We applied EncoreDNM to DNM data of nine disorders (**Supplementary file 1**)  Supplementary Tables 1-20
Genes (54): FCRL6, BCL11A, DYRK1A, ADNP, TNRC6B, KMT5B, NBEA, FBXO11, KAT6A, SCN2A, EP300, ARID5B, TCF4, AHDC1, WAC, PPM1D, SETD5, ARID1B, BICRA, PHIP, CHD2, POGZ, EHMT1, PHF12, SETBP1, ANK2, ANKRD11, SETD2, PRR12, PCSK5, KMT2A, SHANK3, TBR1, SRPRA, CLTC, AKAP9, TRIP12, BAZ2B, FOXP2, RAI1, PHF21A, FOXP1, SRRM2, SRCAP, TLK2, ASXL3, SON, SPRED2, CTNNB1, CHD8, TCF20, ARVCF, MED13L, KMT2C

Column: elife-75551-supp1.xlsx-STable_4-Unnamed_6
Caption: We applied EncoreDNM to DNM data of nine disorders (**Supplementary file 1**)  Supplementary Tables 1-20
Genes (39): TANC2, PSMD12, NIN, UBR3, ASH1L, CUL3, ANK2, ZC3H14, CTNNB1, KAT6A, MX1, WAC, SPTBN1, EP300, ARID1B, ADGRB1, RYR3, ZNF292, LRRFIP1, PTEN, THADA, BLTP2, SPRED2, KDM6B, POLE, POGZ, TLK2, NOTCH1, NAA15, KMT2C, AHNAK, KDM5B, MAVS, SETD5, SRRM2, KMT2A, EP400, CCSER1, TECTA

Column: elife-75551-supp1.xlsx-STable_4-Unnamed_7
Caption: We applied EncoreDNM to DNM data of nine disorders (**Supplementary file 1**)  Supplementary Tables 1-20
Genes (23): POGZ, SAMD11, FIGN, EP300, SMURF2, CDK13, ACTB, KMT2C, SETD5, CHD7, RPL5, ANK2, WAC, SPRED2, ARID1B, TLK2, KAT6B, SRRM2, KMT2A, CTNNB1, KAT6A, CACNA1A, ABCC3

Column: elife-75551-supp1.xlsx-STable_4-Unnamed_8
Caption: We applied EncoreDNM to DNM data of nine disorders (**Supplementary file 1**)  Supplementary Tables 1-20
Genes (11): LRP1, MAGEL2, PUF60, POGZ, CHD8, NBEA, SPRED2, KMT2C, SCN2A, ICAM1, MED13L

Column: elife-75551-supp1.xlsx-STable_4-Unnamed_9
Caption: We applied EncoreDNM to DNM data of nine disorders (**Supplementary file 1**)  Supplementary Tables 1-20
Genes (6): IGLL5, SLC12A3, CTNNB1, PER1, TCF4, LTN1

Column: elife-75551-supp1.xlsx-STable_5-Supplementary_Table_5_Genes_with_LoF_variants_in_multiple_disorders
Caption: We applied EncoreDNM to DNM data of nine disorders (**Supplementary file 1**)  Supplementary Tables 1-20
Genes (26): RAI1, MED13L, EP300, NBEA, SCN2A, PTEN, SPRED2, CTNNB1, WAC, TCF4, CHD8, SRRM2, KMT2C, RYR3, KMT2A, KDM6B, KDM5B, FBXO11, ANKRD11, ASXL3, ANK2, KAT6A, POGZ, TLK2, SETD5, ARID1B

Column: elife-75551-supp1.xlsx-STable_7-Supplementary_Table_7_Recurrent_cross-disorder_LoF_DNMs_that_are_not_recurrent_in_developmental_disorder_alone
Caption: We applied EncoreDNM to DNM data of nine disorders (**Supplementary file 1**)  Supplementary Tables 1-20
Genes (30): TNFRSF25, STXBP1, NAA15, MSL2, STARD10, CHD7, ADGRG7, CHD2, ASXL1, ASXL3, SRRM2, SETD5, PRR12, NFIA, KAT6A, ZMYND8, HNRNPK, NSD1, GRIN2B, KAT6B, WAC, PHF7, ASH1L, CD1C, BCL11A, SPTBN1, SAMD11, FBXO11, DOCK5, SPRY1

Column: elife-75551-supp1.xlsx-STable_9-Unnamed_6
Caption: We applied EncoreDNM to DNM data of nine disorders (**Supplementary file 1**)  Supplementary Tables 1-20
Genes (1728): DLC1, PDLIM3, CEP131, CCPG1, TADA2A, TPPP2, TBC1D17, POSTN, RASAL1, ACTA1, GALNT11, TRIO, PIH1D1, G3BP2, CDC42EP3, RALA, FFAR4, RASA4, ANK1, DRD1, AKAP13, LYZL4, RABGEF1, RGL3, SPACA6, KDM4A, RAB19, SPATC1L, HES1, RYR3, PDE6D, ACR, SLIRP, TNNT2, RAB20, CIB1, KIF3B, OPN4, DNALI1, OBSCN, RAB11A, CDC42EP5, RALBP1, DNAAF19, IQSEC3, YIPF1, CATSPER1, CYTH2, CSE1L, RAB5B, FGD3, GATA5, STK11, CSNK1D, PRPH, GLRX3, CDC42EP4, RRAD, NOXA1, SPAM1, JUP, TMEM80, PDIA3, PLEKHG1, NOTCH3, HIF1A, TSSK2, CLK3, TBC1D10A, ARFGEF3, IFT88, CDKN2A, RSPH1, RHOJ, DLD, ARHGAP44, ATP2B4, PPFIA3, RAPGEF2, GRK3, RALGPS1, IQCF1, JAG2, PRAMEF27, IPO9, CAPZB, ABRA, RAB2A, KLC3, TMOD1, CYTH4, GDI2, TBC1D14, CDC42, TNNT1, ARID1B, CATSPER3, RNF8, LRRC10, SLC2A3, EQTN, LDB3, TBC1D8, KRAS, RAB3GAP1, ARL3, RHOT1, TSKU, IFT122, RUVBL2, SHTN1, DDHD1, ATP2A1, ITPKB, SHANK3, PPP3CA, DLX1, F2R, SEMG1, KPNB1, FAM161A, ACTL6B, ALMS1, SPATA4, VCL, ODAD4, IPO4, POC1B, APH1B, RASGRP3, EVI5L, ARHGEF15, LLGL2, PIN1, LIFR, PRKCH, DNHD1, COL3A1, NFKBIA, FABP9, RASL10B, PAX7, EXOC5, VEZT, CDC42SE1, NKX2-5, OAZ3, HELLS, G3BP1, CNTN6, PBRM1, ACTN2, TSPAN14, ANKRD2, BCL6, BRAP, GATA2, DCTN4, TNNC1, PSENEN, PDLIM4, RABGAP1L, B9D1, NPC1L1, GOT1, SMYD1, NOD2, CFAP69, USP33, ACTN3, LPAR2, JAG1, CDC45, ROCK1, SPEF2, PROM2, SLC71A1, SRGAP3, NUTF2, COL1A2, RUVBL1, CAPN11, AGBL4, EXOC8, IFT20, DNAH11, PSME4, CCDC181, CCDC40, SDCBP, PSMA6, SUN1, CDKL1, SLC35H1, ARHGEF25, RAB3GAP2, TSPEAR, CHD8, WRAP73, KCNN2, RHEB, PSD2, PAK2, CABYR, SMTNL1, AIF1, SOX9, RAB34, FNDC3A, STUB1, TTLL9, ZPBP2, NUP62, RASGRF1, ARRB1, PERP, BICRA, RAB35, FLOT2, CD46, SGSM2, CATSPERE, SMARCD1, FHOD3, USP6NL, SYTL1, ARHGEF19, HJURP, KDM5B, KDM4B, RAB5C, PRKD1, HEXB, PLN, RAB12, NRDE2, RASEF, PLK4, TNP2, TBC1D9, CCDC88A, MYL3, APOE, ERBB2, TRIM54, ZBTB7A, PIH1D2, TBC1D13, DOK3, LSM2, EP300, GLE1, NME7, UNC13D, DNAH9, GLI1, ABL1, TUBB4A, RANBP10, SAXO2, RIT1, F2RL3, HYAL3, RAB36, MEF2C, MIB1, RAB10, LOXL1, GATA3, RAB14, ACTN1, ARHGEF5, PDE4B, DOCK9, KLK1, CATSPERZ, SPRY2, IQCB1, PDPN, VDAC2, HES7, GPR18, ARHGEF37, AP3M1, ADAM2, PSD, ARB2A, EPS8L3, AHNAK2, SGSM3, MAP1LC3B, GPR17, KAT2B, NKIRAS2, RAB27A, SLC2A1, ASCL1, PTK2, DYNC2LI1, DCDC2C, CC2D2A, BBIP1, LZTFL1, PGK2, RASL12, PTH, TRIP11, TTLL1, GPR37L1, CFAP45, MESP2, DEUP1, KIT, MYL9, RRAGA, DENND1A, CSRP3, NUDT1, FLCN, BSG, ATG7, RANBP2, CEP63, MYSM1, FOXC2, VANGL2, MEN1, IPO7, NRG1, SMARCAD1, CHD1, PALLD, TBX2, SRGAP1, TTLL8, ROM1, HAND2, RSPH6A, EPHA4, IFT38, PLEKHG2, TBC1D1, TGFB1, NDRG1, MAPK15, APH1A, FSIP2, EXPH5, RTKN, SMARCA5, ANKS6, RIT2, SIKE1, ARHGEF12, HACE1, HDAC1, CEACAM1, CEP83, CFAP126, NTRK1, CNTF, BSX, CATSPER4, PRLR, DYNC2H1, TSGA10, PKD2L1, STAMBP, EPN2, SETDB1, AK8, NEURL1, KIFAP3, TNNT3, NOTCH2, CTNNAL1, RAB13, PPP2CB, TBC1D9B, ACRV1, PRKAR2A, RAB30, PDLIM1, TRPC1, IL6ST, TP63, KLC1, NAA40, CEP19, VPS72, PGAM2, RTTN, MYO1C, RAC1, POFUT1, RASSF3, PDLIM7, GDPD5, CBFA2T2, TNPO2, MRAS, RABL6, NR1H3, MYOT, KLHL41, ODF2, ANXA5, PPP6R1, FMNL3, MOK, TMEM100, RIPPLY2, RAB3IP, CXADR, TPGS1, LYZL6, ARHGEF28, RAB44, DTX4, SCLT1, MYC, ODAD1, PHACTR4, MYO18B, SMARCB1, RERGL, TOP1, ABCC9, SORBS2, MARK4, PAK1, FAM170B, RAB38, ADPRHL1, ADAM21, ARHGEF10, CASQ1, TTLL3, PKN2, IL6R, RALGAPB, MMP2, SH3BP1, RHOU, RAB23, SAXO1, RIMS2, RASGRP2, WHRN, RAB26, GRIP2, BRK1, CAVIN4, GUCY2D, RBSN, SYNJ2BP, PLCE1, SMN1, CDH2, ADGRV1, CATSPER2, APP, SOD1, RANBP1, SNW1, RBPJ, CFAP184, F11R, DNM2, DYNC1I2, RUNDC1, CNGA1, CCNO, POLE3, HRAS, CCDC178, TNP1, DNER, DLG5, ACTN4, KIF5C, KIF19, HEY1, FLNC, SQSTM1, SYCP3, CCDC172, ARFGEF2, EPS8, RAB11FIP3, RPH3AL, MICALL1, ATP1A4, RREB1, SMCHD1, RASL11B, TCTN1, OVOL2, DENND4C, ATG5, RHOV, ATP8B3, EPPIN, MAPRE1, RHO, TXNDC8, STMN1, EXOC1, SOS2, TBC1D30, WASF1, DNMBP, AFDN, RB1, CDK6, TCAP, KIF3A, DGKZ, PPP1R12A, RABL3, ARHGAP1, PFKM, CSDE1, PLK2, DMXL2, CSNK2A2, RHOF, SCN5A, CCP110, CACNA1C, DNAH5, CDKN1A, DYNLT1, MYH7, RCC2, BMP10, SNAI1, KNDC1, XIRP2, AK1, VPS52, ZBTB1, BAZ1B, DISC1, CADM4, TAPT1, NUP153, MAP4, YAP1, INO80C, RASSF10, CELSR1, CHML, NPHP4, CFAP70, ATG14, ECT2, DNAJB6, DLL4, BCL11A, RAB6B, WDR35, PRKAR2B, SHOC2, RIMS4, DENND6B, LMOD3, EPO, CEP126, MICAL3, PKN1, GATA4, KRT8, JARID2, RASSF8, DNMT1, PICALM, TMEM95, MYL7, FKBP1B, PTCHD3, TBC1D7, KCNJ11, ARF6, ADRA1B, IQCE, EVI5, RASA1, NGEF, TNNI3, MYH1, FBXO32, TTLL10, DOCK2, PPP3CB, SYDE1, ADAM17, PRKCA, PCNT, HK1, PREX1, SIRT1, DRD2, DBNL, DENND5A, IFT57, ANKRD27, MOBP, RPL15, ACAP2, RAB1A, KLHL40, SV2B, FER, RAB3IL1, CYTH1, ITGA3, DAAM2, CCT6A, LMTK1, RAB40B, RAB3C, KCTD13, TEKT5, MAPKAPK5, CFAP36, IFT140, PEX5L, BICD1, GAS2L2, IRS1, SPTBN1, KDM4D, MXRA8, ROPN1, ZNFX1, PRAG1, PIK3R4, MYL4, RAB28, SYNGAP1, VAV1, FOXC1, PRKACB, TPR, PRKG1, HRC, ARHGEF10L, CFAP221, TMEM67, CALM1, SPATA13, RITA1, CD52, MYOM1, GPR65, CST11, ALS2CL, FMNL1, HHEX, SKIL, ULK1, CYFIP2, TMOD2, RABEP1, RRP8, SRI, CRYAB, BIRC5, ELMO3, BMP7, SEL1L, TUBG1, SMARCD2, BEND3, LMOD1, RYR1, WDPCP, RNF38, DOK2, FKBP1A, HOXA3, CASQ2, CD55, SCN8A, RIN3, TBC1D21, RAC2, RBBP4, HOXD3, RASIP1, MAPRE2, CHD1L, TMEM237, HNF1A, STMN3, BAG3, SPACA3, AHI1, CEP41, PDLIM5, PDE6A, ACTR8, CHUK, AKAP9, NRP1, RAB1B, ARFGAP1, MYPN, ACTG1, KANK1, LIF, CALCR, SPA17, KANK2, SSTR3, RAN, HP, NR1H2, KNCN, CDC42EP2, MCF2L, TXNDC15, RAB40C, MAK, ATP1A1, LPAR6, MYO5A, ITGA1, ROBO1, CACNA1D, TTLL7, XPO1, NEDD1, SMARCA4, RGL1, KCNE1, RASSF9, KRT19, PRKAR1A, RAB4B, DNAH8, DTX3, NGFR, ARFGEF1, TCP11, MKS1, SPHKAP, IL2RA, HSP90AA1, DENND6A, DCTN1, CDC14A, RASD2, MARCKS, XPO6, PDE6G, HCFC2, IFT74, SOX2, CPAP, ARAP3, RAB18, NLE1, DNM1L, PDGFRB, TOGARAM1, SETDB2, FBXL22, NXT1, TIMP4, RAB3A, CTNNA1, IGFN1, TTC29, SCNN1A, FGF10, TXNDC2, BPTF, MAML2, CCDC136, TSPAN5, RFXANK, RAP1GAP, ONECUT1, RSPH4A, MAPKAP1, RAB3D, SPINK2, MIS18A, NPHP1, HPS6, CALM3, ARC, IFT80, KCNA5, NOS1AP, HEG1, ENO4, IFT54, ARHGAP17, CFAP65, BAHD1, DENND3, CFAP157, APOA1, NOTCH4, RERE, RINL, TRAF7, MESP1, JADE1, PGM5, ARL6, PYROXD1, RAP2A, DNAH17, IFT52, CORO1C, INF2, STRN3, ERC1, DNAI1, KIF17, ATOH1, MCIDAS, IFT56, VPS4A, RAB11FIP5, TACR1, NIN, CUL3, TTLL5, SYNE2, ABHD2, TRIM67, PROX1, PARD6B, HACD3, RAB42, BBS7, VPS13A, DNAI2, BCL11B, TBCC, IPO11, SYNPO, INO80B, KDM5A, TBXA2R, SMARCC2, RAB8B, PHLPP2, IQGAP2, NHERF1, GBF1, RCBTB2, DAPK3, CNTN1, ZPBP, SYNE1, SAR1B, RALGDS, KIF7, TBATA, DGKI, CATSPERD, ARPP19, ITGB1, S1PR3, SH3BP5L, LFNG, RRAGD, RIPOR2, TNPO1, NRAP, FOXE3, MAML1, HDAC4, MIB2, BRAF, RASA2, SRGAP2, SBF2, EPS15, FBF1, CAPN9, RAB3B, PMFBP1, NR3C1, GNB1, ENKUR, USP8, SGSM1, DIAPH1, EHD1, PRCD, GLIPR1L1, DHCR24, NF1, DLL3, CFD, DVL1, ARF1, NFATC3, B9D2, RHOG, FOXP1, FOXM1, DENND1B, RASGRP4, NR0B2, MAP3K11, TTBK2, CCDC63, MBD2, GNAT3, RP1, CDC42EP1, ULK4, ERG, MYOC, NRAS, GGA1, TMEM190, RHEBL1, CAMK2D, RASGRP1, CAPZA3, PSEN1, NEXN, TSSK4, CDK2, SSX2IP, DRD5, ODF4, MYO5B, CAB39, ARMC9, OSMR, CCNA2, PREX2, TMEM107, SMO, WDR1, RAPGEF3, RABGAP1, NCKAP1L, FBP1, RAP1B, HES3, GNA12, CDK10, ARHGEF7, ANK2, PDLIM2, TBC1D10C, SH3BP4, RSU1, EZH1, SUSD5, GAPDHS, ODAD3, RAB27B, BRDT, PIWIL1, FSCB, NR1H4, EGFL7, HEYL, EXOC2, TTLL6, MFNG, SNAP29, RANGAP1, KDM4C, RAF1, FAT4, CEP78, RMP64, GSX2, FSHR, DENND2D, CEP250, CRK, VEGFA, RAB7A, MAP2K1, PATE4, CAPN3, USH1G, PARK7, MYOM3, ANKFY1, ADRA1A, CCDC146, SLC26A6, TGFBRAP1, LRRK2, CIMAP1A, GRB2, CTNNB1, DNAH2, RILPL2, CCDC39, RHOH, RHOBTB3, ARHGEF2, ITPKA, RASGEF1B, MYOM2, AKT1, PDE6H, USH2A, JPH2, SCMH1, PDZD7, LMOD2, SPESP1, PLCZ1, AP1G1, POGLUT1, CDH6, SLC8A1, TMOD3, RPL6, DNAJB1, SPACA7, ATP1B1, RAB39A, CNTFR, EXOC4, AUTS2, BMP2, KIF2A, NCOR2, MEGF10, AHR, SYTL3, AK2, RHOQ, WDR12, CHAC1, NCSTN, XPOT, MLPH, TEX101, SH2B2, RNF41, RP1L1, TNNI1, CAV1, ALDOA, TEKT3, NBR1, SPAG17, GMDS, MYB, ELMO2, TMEM127, WDR41, ARHGEF26, CCDC170, ZNHIT1, MTMR12, TNFAIP1, CEBPA, CEP164, RCE1, MMD2, RASSF2, SPRY4, DZIP1, RANBP3, PDCD10, TNPO3, RASSF1, SPEF1, RPGRIP1L, DTX2, LMAN1, CDKN1B, PCSK4, NEK8, SYNC, SPATA31A5, RAB37, NCKAP1, RAB8A, SHANK2, USP50, RAPGEF6, MYCBP2, ADRB1, F2RL2, ADAM15, GPX5, DNAH7, GOLGA5, PTMA, TSPAN15, FBXW7, RPL4, RIN1, TRIM36, IZUMO1, RAB43, ANKRD23, MYOZ3, ATG16L1, INO80E, SYNPO2, CSRP2, TMEM225, RIMS3, RAPGEF4, UBE2B, CBY1, ANP32E, NPM3, RASA3, ODF1, SLC9B2, STX1A, MAML3, OPTN, MYLK3, CYFIP1, ILK, FARP2, RUSC2, CHD7, EPAS1, STAT5A, EYA1, RAB2B, SUPT16H, CETN1, EHD3, ODAD2, GPR157, RPS19, CROCC, ATP6V0A2, CFAP206, PPP1R12B, NSF, MYZAP, ADGRG1, RIC1, SYT8, SH3BP5, DEFB1, BMF, RANBP9, HSP90AB1, SPATA7, STX4, SPAG16, RABGGTB, KSR1, DLK1, ICMT, NRIP2, SS18, GPR55, INVS, SH3GL3, DNAAF1, MMP14, ARHGDIA, APOBEC1, KLC2, DKKL1, MYL2, CENPP, ANK3, SREBF2, RAB5A, RASAL3, TBCK, TBC1D20, SAXO4, MYO7A, RASGEF1C, AAK1, RAB24, DPCD, DPEP3, DOCK7, FGD2, DNMT3B, CAV2, EGF, C4BPA, MNS1, RAPH1, CSNK1A1, WASF2, WNT1, KIF14, PABPC1L, RAB6A, MPHOSPH8, SATB1, ROCK2, TBX1, RPL17, KDM6B, YIPF2, ADAM10, NOS1, NKIRAS1, ACTC1, TACR3, DNAH12, RCAN2, PLEKHG5, DRC8, ANGPT4, NISCH, PKHD1, MAPT, SCN1A, DRC10, PSEN2, CEP89, DRC4, RAB22A, STXBP6, SPACA1, ENHO, HEY2, TNNC2, FHL3, EGFR, CENPF, GSTM5, DENND5B, ARHGAP20, TTLL11, ADAM30, DZIP1L, TBC1D10B, AICDA, SUV39H2, PCM1, EPS8L2, CETN3, BCR, TP53, TRIM28, FHL2, H3-3A, SLC26A3, MYBPHL, ETV2, PPP2R5A, DENND4B, SSNA1, WHR1, CEP152, RRAGC, BBS1, FHL5, DENND2C, RAPGEF1, EZR, RASD1, IPO5, CHD5, PHF2, DTX3L, CFAP144, RASAL2, CLCF1, SPATA6, DCDC2, RPH3A, RHOT2, SMARCE1, LLGL1, TBC1D2, ALS2, NME5, EDN1, CFAP263, FARP1, ANXA9, FGD4, ARID1A, RABGGTA, EFCAB9, DNAJB13, SLC9B1, RRAS, DIRAS1, RERG, SCAI, MDM2, ICA1L, CAV3, DOCK10, ATF7IP, LZTR1, CDC42SE2, DYNLT4, DOK1, FANK1, HNF1B, NGF, LDHA, CDHR1, CCSAP, NRARP, DRC3, TMEM17, KCTD10, PTP4A3, NSUN7, ARHGEF16, CECR2, RALGAPA2, DLEC1, ACTR5, TTF1, QRICH2, RIPOR1, SDCCAG8, RBM15, MYL12B, CFAP44, RAPGEF5, FGD5, CFAP53, DRC9, CCDC125, SNAPIN, KIF5B, TRIM63, PARD6G, SOS1, IFT27, EDNRA, ARHGAP35, NASP, VPS41, IQSEC1, SMCR8, RAP2B, WHAMM, ACTL6A, NFIB, DTX1, SPTBN5, NEB, ABI2, DRC1, DES, RASL11A, BBS5, MYH2, JPH1, RASGEF1A, SERPINA5, NECTIN2, LY6K, STK31, CYS1, CNKSR3, INO80, GPR35, RPL7, SPTAN1, CFAP100, MKKS, CYTH3, TBC1D22A, PDE6B, RASGRF2, KALRN, PECAM1, PSMB4, BIN1, STRIP1, GLI3, PRSS37, ARRDC1, IGF1, ARHGEF4, MBD3, CSF1, ARHGAP42, PSD4, ANLN, ENKD1, HOMER1, RGL2, SBF1, CENPV, DRC2, RSPH9, GIT1, TBC1D16, ATP6V1E2, UMOD, TACR2, RASSF5, ATP1B3, DNAH1, PLA1A, CYLD, SUN5, TMEM216, ELF3, RTN4R, MLF1, NPM2, DIRAS2, RANBP17, USP28, RAB32, DAAM1, CALM2, TTLL4, SPATA6L, AKAP3, KSR2, RSF1, LRRC39, NOTCH1, RGP1, FBP2, RAB31, NCF2, IFT172, RALB, LPAR1, SPAG6, TCP1, SMARCA2, ARL13B, NUDT5, RALGPS2, ITGB1BP1, DICER1, MPND, KLF1, USH1C, SNED1, BEND6, H3-3B, NEURL2, TTC8, DLL1, RAB25, ARHGEF1, TEKT4, RIN2, F2RL1, SLC35C1, RASL10A, PLA2G10, DST, AMBRA1, NME8, CFAP20, HIF1AN, PRSS55, RAB17, CCDC66, LRRC59, TIAM1, XIRP1, TAX1BP3, FMNL2, GRIN2B, MYL12A, HMGA2, SMARCC1, TGFB2, UNC119B, STAT3, DDX6, GNA13, CFAP54, EFHC1, KIF5A, CLTB, CIMAP3, RASSF4, ABCA1, FGD6, ERCC6, CEP290, BICD2, GNAT1, SRF, CACNA1S, TNNI2, DENND4A, APOC3, RTN4, IQGAP3, RILP, TBC1D5, XPO7, VPS39, RHOD, RAB11FIP4, RAB11B, VHL, CDH13, SIX4, RFNG, CCDC78, RASSF6, ARHGEF3, MET, WDR19, PARVA, PARD6A, WDR11, PRKACA, TBC1D4, SNTN, EPS8L1, FBXO8, GATAD1, MITF, MYOZ2, SS18L1, ITGB3BP, CSRP1, HABP4, SIRT6, CBL, RAB11FIP1, NUMB, PBXIP1, FOXJ1, ARMC2, PITHD1, NEK4, MROH2B, MYH6, BBS4, FOXA1, SRC, BICDL1, ACTR3, PLA2G3, NET1, CTSH, HES5, FOXA2, KLF6, DAXX, ACRBP, CRCP, TMEM231, CATSPERG, RHOA, RCC1, IQGAP1, RAP1A, EVC2, TET1, INTU, STXBP5L, SPATA18, ANXA2, ANXA4, RHOC, KITLG, HMGA1, NPHP3, STARD13, PTN, TGFBR2, BBS9, TBC1D15, ACTR6, POU5F1, DVL2, SPRY1, UBTF, NEUROD4, CDC42BPB, MICAL1, AGXT, LAT, TULP3, IPO13, NPM1, GAS2, LCA5, ANKRD1, DLK2, BRD4, ELMO1, MYRIP, DLX2, RASSF7, RYR2, ABL2, BICRAL, HPS4, MORC2, RANGRF, EVC, MCHR1, CEP162, TPM1, GPI, MYBPC3, POMT1, SNAI2, PFN1, RILPL1, CIMIP2A, MADD, IPCEF1, EPHB2, MYOZ1, HYDIN, ARHGDIB, DENND1C, RAB4A, RABEP2, DRC5, ROBO2, PIK3C3, TUB, PTPN23, STXBP5, CFL2, KIF16B, PSD3, SPTY2D1, PKD2, BICDL2, S100A1, DNMT3A, PPHLN1, DIAPH3, BBS2, DENND2A, TBC1D2B, POC1A, RAB33B, LRGUK, ARHGAP24, RAB11FIP2, ODF2L, BBOF1, C2CD3, PACRG, SLC4A1, CALR, PADI4, TOPORS, TMOD4, JUN, CCR6, FLOT1, TCHP, TIAM2, ARSA, EPN1, GPSM2, GPR4, RHOB, DMAP1, MICALL2, TRIM32, IFT81, RAB21, CRLF1, RAB15, XPO5, DAB2IP, SAR1A, RRAS2, AGBL2, MYO9B, TEX22, SPACA9, PGM1, TADA2B, GABARAP, TNK1, SCN3B, SMARCD3, ARPC2, SATB2, RAB29, GLI2, ARHGEF11, RIMS1, BAZ2A, HSPB1, PROM1, NEBL, RPGRIP1, INPP5E, DVL3, TCTN2, SYNPO2L, CHD3, KY, WBP2NL, BAZ1A, MFN2, HDAC2, ZMIZ1, EFCAB7, NTN1, ACE, IQUB, VAV3, CNKSR1, TIMP2, MAP4K4, CFAP43, DOCK4, CFAP161, DR1
